Paper: PMC3599218
Source: Rummagene, which extracts columns of genes from supplementary tables. Genes are given as human symbols even where the study used another organism, and not in the table's order.

Column: 1471-2156-14-6.nxml--Gene; 1471-2156-14-6.pdf-5-Gene
Caption: NextGENe™ software was able to detect 119 out of the 119 expected changes (Table **4**)  Number of changesBCKDHA_1BCKDHA_2CBSCFTRDMDGAAGALC_1GALC_2GALTGBA_1GBA_2GJB2HEXBIDUAOPA1RECQL4SGSHSMPD1ZEB2Total changes
Genes (17): ACADVL, BCKDHA, CBS, CFTR, DMD, GAA, GALC, GALT, GBA1, GJB2, HEXB, IDUA, OPA1, RECQL4, SGSH, SMPD1, ZEB2

Column: 1471-2156-14-6.nxml--Gene_name
Genes (13): CBS, CFTR, DMD, GAA, GALT, GJB2, HEXB, IDUA, OPA1, RECQL4, SGSH, SMPD1, ZEB2

Column: 1471-2156-14-6.pdf-1-Gene
Genes (5): ACADVL, CBS, CFTR, DMD, GAA

Column: 1471-2156-14-6.pdf-3-Unnamed_0
Genes (5): GJB2, HEXB, IDUA, OPA1, RECQL4

Column: 1471-2156-14-6.pdf-7-Gene_name
Genes (14): ACADVL, CBS, CFTR, DMD, GAA, GALT, GJB2, HEXB, IDUA, OPA1, RECQL4, SGSH, SMPD1, ZEB2
